Paper: PMC6735303
Gene lists read by software from the paper's tables and supplementary files (Rummagene). Names were converted to human gene symbols, whatever the organism studied; row order is not kept.

Column: IENZ_34_1659791.nxml--TRPs
Caption: information on the following section. The detailed mechanism is summarised in Figure 2 and **Table 2**  TRP channels in FLSTRPC1/TRPC5TRPV1TRPV2TRPV4TRPA1TRPM3TRPM7
Genes (6): TRPA1 TRPM3 TRPM7 TRPV1 TRPV2 TRPV4
